Paper: PMC6479911
Source: Rummagene, which extracts columns of genes from supplementary tables. Genes are given as human symbols even where the study used another organism, and not in the table's order.

Column: ijerph-16-01136.nxml--Gene
Caption: Illkirch, France, 83% v/v SYBR (Fisher Scientific, Illkirch, France), and 14.5% v/v sterile water. **Table 1**  Primer sequences of the genes analyzed with real-time RT-PCRCLUGAPDHHPRTICAM-1KIM-1OPNVCAM-1
Genes (6): HAVCR1 SPP1 ICAM1 GAPDH CLU HPRT1
